Paper: PMC10311564
Gene lists read by software from the paper's tables and supplementary files (Rummagene). Names were converted to human gene symbols, whatever the organism studied; row order is not kept.

Column: fcvm-10-1082015.pdf-2-Genes_Name; fcvm-10-1082015.nxml--Genes_Name
Caption: were calculated by the 2–ΔΔCt method (16). The sequences of primers were shown in **Table 1**  The sequences of primers for qPCRPILRANCF2GAPTEVI2BGAPDH
Genes (5): EVI2B GAPDH GAPT NCF2 PILRA
